Paper: PMC13626853
Source: Rummagene, which extracts columns of genes from supplementary tables. Genes are given as human symbols even where the study used another organism, and not in the table's order.

Column: jci-136-197587-s312.xlsx-Fig_4D_Human-ligand
Genes (86): ADAM17 ADAM9 ADM ANXA1 APP ARF1 B2M BGN BMP2 BMP4 BMP6 C1QTNF5 CALR CFH CLCF1 COL18A1 COL3A1 COL4A1 COL4A2 COL5A2 COL6A2 COL8A1 EDIL3 EDN1 EFNA1 EFNA2 EFNA5 EFNB1 EFNB2 F10 FBLN2 FBN1 FGF13 FGF18 FGF2 FIRRM GDF11 GREM1 HAS2 HBEGF HLA-A HLA-B HMGB1 HRAS HSPG2 ICAM1 ICAM4 IL6 INHBB KITLG LAMA2 LAMA4 LAMA5 LAMB1 LAMC1 LAMC2 MMP1 NAMPT NID1 PDGFB PGF PKM PLAU SEMA3A SEMA3F SEMA4B SEMA6A SEMA7A SERPINE1 SERPING1 SLIT2 SLPI SORBS1 SPP1 TFPI TGFB1 TGFB2 THBS1 TIMP1 TIMP2 TIMP3 VCAM1 VCAN VEGFC VIM VWF

Column: jci-136-197587-s312.xlsx-Fig_4D_Human-receptor
Genes (66): ACVR1B APLP2 BMPR2 CALCRL CANX CD151 CD4 CD44 CD63 CD74 CD82 CD9 CD93 CHRM3 CXCR4 DCBLD2 DDR2 DYSF EDNRB ENG EPHA2 EPHA6 F3 FGFR1 FLT4 IGF2R IL6R IL6ST INSR ITGA1 ITGA2 ITGA3 ITGA5 ITGA6 ITGA9 ITGAM ITGAV ITGB1 ITGB3 KDR KIT KLRD1 LY96 LYVE1 MFRP NRP1 NRP2 PECAM1 PLAUR PLSCR4 PLXNA2 ROBO4 RPSA S1PR1 SCARB1 SCARF1 SELE SELL SELP TGFBR1 TGFBR2 TGFBR3 THBD TLR4 TNFRSF11B TNFRSF21
